Paper: PMC9410625
Gene lists read by software from the paper's tables and supplementary files (Rummagene). Names were converted to human gene symbols, whatever the organism studied; row order is not kept.

Column: fvets-09-963759.nxml--Unnamed_0
Caption: were identified that could be relevant—whether beneficial or detrimental—to the healing tendon (Figure 4; **Table 1**)  Function of downstream proteins produced from DEGs identified from IL-1β licensed MSCs that could impart tendon-relevant effectsADAMTS4ADAMTS5ADAMTS7ADAMTS15ANGPT1ANGPT2ANGPTL4BMP2CCL2COL5A1COL5A2CXCL6CXCL12HGFIGFBP4IL6IL11LIFMMP1MMP3MMP17NOS2*PTGESPTGS2*PTX3TGFBITIMP1TIMP3TNFAIP6VEGFA
Genes (30): ADAMTS15, ADAMTS4, ADAMTS5, ADAMTS7, ANGPT1, ANGPT2, ANGPTL4, BMP2, CCL2, COL5A1, COL5A2, CXCL12, CXCL6, HGF, IGFBP4, IL11, IL6, LIF, MMP1, MMP17, MMP3, NOS2, PTGES, PTGS2, PTX3, TGFBI, TIMP1, TIMP3, TNFAIP6, VEGFA
